Paper: PMC10779351
Gene lists read by software from the paper's tables and supplementary files (Rummagene). Names were converted to human gene symbols, whatever the organism studied; row order is not kept.

Column: ijms-25-00342.nxml--Enzyme
Caption: this chronic condition. The relationship between diabetes and NADPH biosynthesis enzymes is summarized in **Table 1**  NADPH biosynthesis enzymes in diabetes mellitus. NT = not testedG6PDNTPGDME1ME2IDH1IDH2MTHFD1MNT
Genes (8): G6PD, IDH1, IDH2, ME1, ME2, MNT, MTHFD1, PGD
